Gene lists read by software from the paper's tables and supplementary files (Rummagene). Names were converted to human gene symbols, whatever the organism studied; row order is not kept.

Genes (10): APOA1, BAD, CXCL8, F2, GAPDH, HSP90B1, IL17B, IL6, MMP3, RPL12
Column: microorganisms-13-00442.nxml-Table_1-Name

Paper: PMC11857948
